Paper: PMC11617113
Gene lists read by software from the paper's tables and supplementary files (Rummagene). Names were converted to human gene symbols, whatever the organism studied; row order is not kept.

Column: mmc1.docx-0-Search_string
Genes (18): PSMD1, RPS16, FAU, RPS21, RPS5, RPS18, RPS27, RPS29, RPS28, RPS15, RPS13, RPS17, RPS20, RPS19, RPS26, RPS23, RPS25, RPS24
